Paper: PMC6612827
Gene lists read by software from the paper's tables and supplementary files (Rummagene). Names were converted to human gene symbols, whatever the organism studied; row order is not kept.

Column: btz314.nxml--Ensembl_gene_id; btz314.nxml--HGNC_gene_symbol
Caption: Table S1. The 10 genes with the highest number of interactions are shown in **Table 2**  Top 10 ceRNA regulating genes with highest node degree among genes differentially expressed between cancer and tumor-adjacent samplesVCANSMC4PLK1FN1KIF2CLOXL2FKBP10LINC00511TUBB3STX1A
Genes (9): FKBP10, FN1, KIF2C, LOXL2, PLK1, SMC4, STX1A, TUBB3, VCAN
